Source: Rummagene, which extracts columns of genes from supplementary tables. Genes are given as human symbols even where the study used another organism, and not in the table's order.

Genes (20): ACVRL1 C1QTNF7 CA3 CD248 CILP CNFN COL16A1 COL5A3 DCSTAMP EFNB1 KRTDAP MYL3 PDE1B PLAC9 PTGDS PTGER1 PYGM RARRES2 SPON2 SPRR2G
Column: or-44-03-0819.nxml--Symbol
Caption: with the DFS of patients in the training set (top 20 DEGs shown in **Table V**)  Top 20 DEGs that showed significant correlation with the disease-free survival of patients in the training set by analysis of univariate Cox regressionKRTDAPPLAC9CD248SPRR2GEFNB1SPON2PTGDSCA3PTGER1CILPCOL16A1CNFNPDE1BACVRL1COL5A3PYGMMYL3DCSTAMPRARRES2C1QTNF7

Paper: PMC7388543
